Paper: PMC6770049
Source: Rummagene, which extracts columns of genes from supplementary tables. Genes are given as human symbols even where the study used another organism, and not in the table's order.

Column: ijms-20-04423.nxml--Short_Name
Caption: much more obvious, with 41 differential quantified acetylated sites compared with the control group (**Table 2**)  Proteins with differential acetylation amounts in the HS48h vs. C comparisonCBPEAF6HSP90TCP1CLPBCYP1GSTIF2EF1αSLC39A10NPTEAF2MADD2HDHBBOXLMNBTPMMYHBRWD3TY3B-INTKLCYTH3FBA1ERK2BCAT1MRP5Ribosomal_L23aRibosomal_L23eRibosomal_S5MOV-10SH2D4RUVBL1SPTBENPP7RRMR3HD4--
Genes (19): ABCC5 BBOX1 BCAT1 BRWD3 CLPB CYTH3 EAF2 EIF5B ENPP7 LMNB1 MADD MAPK1 MEAF6 MUTYH RUVBL1 SCYL1 SLC39A10 SPTB TCP1
